Paper: PMC11806070
Gene lists read by software from the paper's tables and supplementary files (Rummagene). Names were converted to human gene symbols, whatever the organism studied; row order is not kept.

Column: 41467_2025_56537_MOESM4_ESM.xlsx-Figure_4A-Gene
Genes (167): CDKN1C, BCL2, GNAS, NTRK2, ZNF703, VEGFA, ERCC4, TERT, CTCF, AKT3, THADA, TTF1, PTEN, MCL1, ARID2, PDE11A, CHD8, EPAS1, AKT2, TEK, DLL3, NRG1, ERBIN, BRD4, ESR1, SMO, TOP1, KMT2B, NFKBIA, EPHA5, KIT, CREBBP, DICER1, EPHA3, KDR, FLT4, PALB2, NTRK3, FANCM, CBL, APC, DPYD, ATM, POLH, CTNNB1, FGFR3, PKHD1, AR, FLCN, CCNE1, PIK3R1, ATR, RB1, NF1, CDC73, PTPN13, LRP1B, AMER1, CXCR4, DOT1L, MPL, KDM5A, NTRK1, BRCA2, RAD51D, PARP1, IFNG, DDR2, AXIN2, BRCA1, LZTR1, ARID1A, ZNF217, SPRED1, MYC, ERBB3, RARA, FANCD2, SMARCB1, SETBP1, ARID1B, JAK3, IFNGR1, SOS1, PRKN, IGF1R, NOTCH1, MAP2K1, CHD4, SETD2, KEAP1, PDGFRA, PALLD, SDHB, NFE2L2, RRM1, BTK, PGR, NBN, MLH3, PLCB4, NTHL1, ROS1, MET, TSC1, ERBB2, POLE, BAP1, MRE11, GNA11, ERCC2, SF3B1, PRDM1, CCND1, KMT2A, GNAQ, MTOR, PTK2, JARID2, CDKN2B, PIK3CA, WRN, TP53, PRKAR1A, PREX2, GRIN2A, RNF43, PBRM1, JAK1, GATA1, GRM8, PHOX2B, EP300, TSC2, MECOM, ASCL4, FAT1, POT1, RAD50, PTCH1, PPM1D, MED12, DNMT3A, MDM4, PRSS1, AFP, KRAS, PMS2, MITF, HNF1A, RHBDF2, IRF2, MYCN, FGF19, SEPTIN9, CDK8, CDK6, FLT1, NSD1, STK11, ALK, ADGRB3, TSHR, BARD1, NRAS, MSH6, NOTCH2

Column: 41467_2025_56537_MOESM4_ESM.xlsx-Figure_4A-Genelist
Genes (27): SMARCB1, ARID2, PTK2, CHD4, TP53, ALK, NF1, CCNE1, PREX2, IRF2, FGF19, CTNNB1, TERT, RB1, LRP1B, NRG1, CHD8, AFP, ARID1B, AXIN2, PBRM1, CDK6, ARID1A, CCND1, CDKN2B, KDM5A, ATM

Column: 41467_2025_56537_MOESM4_ESM.xlsx-Figure_S3A-Gene
Genes (190): ATR, TSC1, GATA1, NRG1, SMARCA4, EP300, AKT3, CDK6, DDR2, EPHA3, NFKBIA, RAD51C, SUFU, TOP1, JARID2, NUTM1, ERCC4, POLE, CHEK2, AXIN2, RB1, CUL3, XRCC1, BRCA2, KIT, AMER1, MPL, EMSY, KMT2B, NTRK2, NOTCH2, NOTCH1, KDR, LHCGR, IRF2, NFE2L2, CHD4, ADGRB3, GNAS, STK11, PTK2, RAD51D, APC, NSD1, CDK8, IL7R, IDH2, ATM, DOT1L, NF1, PRKN, PMS2, CCND1, ARID1B, LRP1B, PDE11A, BARD1, B2M, FANCD2, IGF2, MSH6, PBRM1, MYC, PTCH1, PDGFRA, MRE11, MAP2K1, PREX2, PTEN, MCL1, FLCN, IGF1R, TEK, POT1, PGR, BRCA1, BCL2, DPYD, JAK3, RET, PRSS1, RHBDF2, KITLG, SOS1, KRAS, AIP, SETBP1, EPHA5, PIK3CA, CBL, RICTOR, TSC2, TSHR, KDM5A, FAT1, NRAS, ABCB1, FLT1, DNMT3A, BAP1, PKHD1, NTRK3, NTHL1, MTOR, ARID2, TOP2A, ZNF217, FLT4, MECOM, ASCL4, VEGFA, PPP2R1A, ERBB3, PALB2, CASP8, CREBBP, MITF, WRN, ERCC2, DICER1, EXT1, AR, PRDM1, GRM3, SDHB, TP53, GRIN2A, MDM4, MAP3K1, PALLD, MYCN, PPARD, ARID1A, KMT2A, TERT, DLL3, ERBIN, ROS1, PTPN13, GNAQ, CHD8, GNA11, IFNG, ALK, NBN, THADA, FGF19, ESR1, LZTR1, TTF1, FGFR2, RRM1, RECQL4, FANCI, FGFR3, FANCM, RNF43, PAX5, CCNE1, EPAS1, SF3B1, GATA6, BTK, RARA, NTRK1, JAK1, POLH, PHOX2B, CXCR4, MED12, SMARCB1, CDKN2B, MET, EXT2, PIK3R1, PRKAR1A, IFNGR1, CDC73, HNF1A, SMO, RAD50, ZNF703, GRM8, AKT2, SETD2, PLCB4, KEAP1, EGFR, CTNNB1, MLH3

Column: 41467_2025_56537_MOESM4_ESM.xlsx-Figure_S3A-Genelist
Genes (21): TTF1, TP53, ARID1B, SETD2, AKT3, ZNF217, KDM5A, TERT, IRF2, PTEN, PBRM1, CTNNB1, RB1, PREX2, CCND1, LRP1B, PDGFRA, ALK, ARID2, ATM, FGF19
